Paper: PMC4808022
Source: Rummagene, which extracts columns of genes from supplementary tables. Genes are given as human symbols even where the study used another organism, and not in the table's order.

Column: oncotarget-07-0622.nxml--Accession
Genes (17): AURKB, CAAP1, CARF, CCAR2, CDC5L, CDK1, CDK9, CNOT9, DAXX, DKC1, ITGAL, LYAR, MTA1, PA2G4, PCID2, THOC5, WDR5
